Paper: PMC10541181
Gene lists read by software from the paper's tables and supplementary files (Rummagene). Names were converted to human gene symbols, whatever the organism studied; row order is not kept.

Column: elife-83465-supp1.xlsx-AGEscore-human
Caption: 2017 as well as genes protecting against neurodegenerative and age-related pathologies (n=631) (Figure 3A, **Supplementary file 1**)  RNA interference (RNAi) assessed genes and libraries.Individual measurements, independent biological trials, raw and processed data, and statistics are provided
Genes (24): ACTB ACY1 AP1B1 ATP6V0B ATP6V0C CSNK1A1 DNM3 DST FOXA3 HGS HIP1 HSPA4 ITGB1 KIF23 MSN NRXN3 PSMC1 RAB7A SAR1B SNAP29 STX5 TUBA1A TUBA8 VTI1A

Column: elife-83465-supp2.xlsx-Sheet1-Unnamed_2
Caption: candidate hits are shown; the full table and raw RNAi score are available in **Supplementary file 2**  RNA interference (RNAi) hits and categories.Individual measurements, independent biological trials, raw and processed data, and statistics are provided
Genes (21): ATG10 ATG12 ATG13 ATG16L1 ATG3 ATG7 MARCHF5 MEFV MID1 MTOR PIK3C3 PIK3R4 PRPF19 STUB1 SYVN1 TRIM69 TRIM71 UBE2I UBE2L6 UBE4B VPS11

Column: elife-83465-supp2.xlsx-Sheet1-Unnamed_7
Genes (24): ADAM9 CASP4 COL11A1 DAB1 ECHS1 EFNA5 EIF2AK2 FGL2 FTSJ3 HTR2A LHCGR MME OLR1 PDCD11 PLCE1 PON1 RBPJ REN SERPINA1 TFAM TIMP1 TTR VCL YWHAZ
